Paper: PMC12835372
Source: Rummagene, which extracts columns of genes from supplementary tables. Genes are given as human symbols even where the study used another organism, and not in the table's order.

Column: fnagi-17-1713391.nxml-Table_2-Human_ortholog
Genes (14): ATP1A3, SQSTM1, ATP2A3, PYGM, TUBB4B, EEF2, HSP90B1, GLUD1, HSP90AA1, ATP6V1A, ALDOC, OGDH, EIF4A1, ALDH6A1

Column: Table_2.xlsx-Sheet1-Unnamed_1
Genes (17): OGDH, HSP90AA1, GPI, ALDOC, PYGM, AP1B1, HSP90B1, SQSTM1, ATP1A3, TUBB4B, ATP2A3, ENO1, EEF2, GLUD1, EIF4A1, ATP6V1A, ALDH6A1

Column: Table_3.xlsx-Sheet1-Unnamed_1
Genes (13): HSP90B1, ALDOC, ATP1A3, EEF2, EIF4A1, TUBB4B, SQSTM1, HSP90AA1, ATP6V1A, GLUD1, ATP2A3, PYGM, ALDH6A1
